Gene lists read by software from the paper's tables and supplementary files (Rummagene). Names were converted to human gene symbols, whatever the organism studied; row order is not kept.

Genes (31): CCL2, CD14, CD180, CHUK, ECSIT, ELK1, FADD, FOS, HRAS, IL1B, IRAK1, IRF1, JUN, MAP2K4, MAP3K1, MAP4K4, MAPK8IP3, NFKB1, NFKB2, PPARA, PRKRA, PTGS2, REL, RELA, SARM1, SIGIRR, TICAM1, TIRAP, TNFRSF1A, TOLLIP, UBE2N
Column: 41598_2023_Article_35157.nxml--Lkefiranofaciens
Caption: patients with cardiac disease, L. kefiranofaciens positively correlated with 31 TLR-induced inflammatory mediators (Table **4**)  Linear regression analysis of Toll-like receptor-associated inflammatory markers and cardiac atrial L. kefiranofaciens RNA expression in controls (n = 4), CABG- (n = 5) and AVR (n = 5) -patients (combined)GeneIRAK1TIRAPSARMTNFRSF1AHRASNFKB2CHUKTICAM1PTGS2TOLLIPUBE2NFADDRELAIRF1PRKRAPPARANFKB1ELK1FOSMAP2K4CD14RELMAPK8IP3MAP4K4MAP3K1ECSITSIGIRRCD180IL1BJUNCCL2

Paper: PMC10185540
